Gene lists read by software from the paper's tables and supplementary files (Rummagene). Names were converted to human gene symbols, whatever the organism studied; row order is not kept.

Genes (658): UBA2, NUP210, SELENOS, GABRA2, KCNMA1, CCR10, PPP3CB, OPRL1, LDHC, ABAT, MGAT5, SNRNP27, NOTCH4, LAMP1, ACER3, NRXN2, EDA, PSMD13, ERLEC1, TUBA1A, GPR156, FGD1, PRKACB, SHANK2, IL15, HERC4, RAB11FIP5, DOCK1, NFKBIE, LPAR4, EHD2, PYCARD, TUBB2B, ENPP2, ASAP2, CA8, LEPR, OS9, EFNB1, UBE2S, TCIRG1, NPC1, P2RX6, LAMB3, BIRC7, F3, IL7, CHRM4, ADRA2C, TBKBP1, UBE2W, COL4A6, TNFRSF14, WNT5B, ACVR1, SENP2, TNC, IDS, VAMP3, LUM, RPN1, MPZ, ATP6V0A4, DNAJC1, CYBA, CXCL2, TRPM8, ACSL4, DNAJC6, RCAN2, LIFR, THBS2, PLCG1, COL9A2, ADCY7, IFNGR2, MED12, PPP1R15A, RHOA, AKT3, NPBWR1, AP4B1, RAP1B, UBA1, ARHGEF1, IL11, SAE1, BIRC2, PDGFD, NCAM1, UNC5D, CSF2, CSF1, ENO2, MYLK4, HLA-C, MGAT4A, PPP2R1A, GNG11, AAAS, CTSW, GXYLT2, CLDN3, ORAI2, CTSA, ITGA3, SCARB2, XPO1, TCF7, ALG10, VPS37C, KL, PATL1, FZD2, AP1S2, CAPN2, NLK, SLC38A5, GAD1, BET1L, GRIN3B, PLD3, RAB5B, NRCAM, SLC27A2, ACHE, ARPC3, DEGS1, POMP, TBXA2R, BIRC6, FPR1, CPA3, PLPP1, ST6GAL1, ACACB, TRPV4, CREB1, TOB2, PLXNB2, GXYLT1, GUCY1A2, CD59, EOGT, CD68, COL6A2, WFS1, CD274, TCF7L1, SHANK3, ABI2, WNT7B, TXK, COL6A1, PPP1R12A, PTPRM, PRKCQ, PIP4K2C, SLC17A5, TNF, COL6A3, EIF2AK2, PDE2A, BRAF, VASP, SLC24A1, CNTNAP1, ATP2B4, B3GALT1, PPARA, PPP1R12C, VAV2, PTGFR, GLG1, SLC16A10, CTSO, CKAP4, TSG101, SNAP25, C1GALT1C1, WNT3, THOC2, CAV2, CREB3L2, COL17A1, ELK1, CBL, UGCG, POFUT2, CA2, COL18A1, CCL5, DAB2, UBE2Q2, ITGA1, TOLLIP, TF, BMPR2, ICAM1, SDC3, GRK3, DOLK, RHOBTB1, LAMC2, HDAC1, LAMA4, HLA-G, CHMP3, CDH15, GNG4, COL9A3, FUCA1, NTNG2, PLA2G15, NLRP1, HLA-DQB1, GUSB, SIPA1, PRKCA, PPP2CB, SEMA7A, MAGI3, PSMB9, STAT6, TNFRSF12A, SLC12A5, SCP2, CHMP2A, ABCA2, DAAM2, DYNC1I1, LYN, MARCKSL1, PFN4, RAC1, AKT2, NAGA, C1GALT1, CREB3L1, RPP25, RPN2, PLAT, SSR4, EPHB1, SRSF9, GCNT2, CD63, RELB, GABRA3, PLCB1, TRPC1, FMN2, HTR2C, ARSA, GALNT2, CDC42, CLDN23, ITGA2B, BCAP31, TNFAIP3, AGAP2, SMURF1, C1R, GSN, ATP6V0E2, UBQLN1, ADCY6, NOD1, ST6GALNAC6, DHX58, OSMR, SEMA4C, ACAP2, PSAP, CARD8, GNS, ERO1B, PLA2G4C, RYR1, ARPC5, ATP6V0D2, ARHGEF7, MYL9, S1PR3, ATP6V1E1, PML, NECTIN3, NFKBIB, MAPK3, EHD3, PDE3B, STAT1, SNAP29, AVPR2, MGAT5B, TH, IRAK4, GPC1, GLA, SLC8A1, LHB, DNAJB11, GNA12, MYD88, PIGT, COMP, TNFRSF11B, IKBKG, CASP8, DNAJC5, PAN3, PLOD3, ARSB, EIF2AK3, PAK2, RAB5A, LY96, IQSEC2, NGF, P2RY6, SUMO3, MAPK11, INPPL1, PRKCE, RASGRF1, IRF3, FUT1, ATF2, UGGT1, GRIN2A, FGFR2, FGF1, SEMA3A, STAT5A, CPT1B, UGGT2, NCKAP1, DPP4, GALNS, SLIT3, PLXNB3, ALDH9A1, ARPC1B, RPS27L, APP, PIP4K2B, PTGS2, FPR2, TWIST2, CADM3, F8, STAT2, CLN5, PDCD1LG2, ITGB2, INHBA, GNB4, PIP4K2A, PTCH1, GRK5, CTSS, KCNE3, OR52N2, ITCH, PPP2R5B, TNFRSF8, EGLN2, DCN, PREX1, HOXD10, PIK3CD, PLCE1, SEMA4B, PDCD6IP, DLG1, MC1R, PLCB3, LMO7, BTG3, EDEM1, EDA2R, CACNA1C, VCAN, COL5A3, STX11, P2RX4, ST3GAL2, CHRM3, NFATC2, PDIA4, ROBO3, FERMT3, DET1, TRAF6, VPS36, CXCL8, GNAI2, STIM1, KLHL9, GABBR2, FGF5, PTK2, EIF4G3, IFNAR2, AP2S1, IL18R1, ITGB1, CNOT3, NGEF, FYN, FGF2, PTPRJ, UBA7, CD8A, IQGAP3, PVR, EHHADH, POLR2L, GCNT4, DNAJB2, ST3GAL6, CHRNA10, PTAFR, MEF2A, KCNQ4, RAC2, PAK4, PAK3, SPHK2, GANAB, CYLD, UBE2Z, C5, SPN, TEC, MAPK14, BTG1, OTUD5, COL5A1, NTN4, IQSEC1, PLCL1, SPIRE2, RRAS, IL13RA1, NAPA, CD47, UBQLNL, STX3, STX1B, BAX, SH3KBP1, P4HB, FLNC, MASP1, SERPING1, MGAT1, LAPTM4A, KIT, PLXNC1, TGFB2, FZD4, CERS5, MSN, TWIST1, NECTIN2, ETV7, RAB31, NOD2, CD44, KCNMB4, ITGA7, PLA2G7, SHC3, CANX, TUSC3, MYH11, LPAR1, CFLAR, IL1R1, HLA-A, COL15A1, GK, CXCL1, HEXA, CAV1, TIMP1, CLTA, WASF2, MYL6, C3AR1, INHBC, SELL, HSPA5, UBE2D4, LAMA3, GNPTAB, STT3B, MED14, CLTCL1, LCK, MGAT4B, POP4, HSP90B1, TRAM1, CYP2J2, ACE2, IL2RB, NCBP1, PDIA3, SCN1A, MGRN1, TRAF2, IL6, SRGAP2, PORCN, UPF3B, LAMC1, ST6GALNAC4, WNT16, FOLR1, COL13A1, TNFRSF1A, PIK3CA, GEMIN7, GRIK2, JAM2, C1S, HCLS1, DIAPH2, PRKCD, SNAP23, SEC62, ATP6V0C, PLXNA3, ILK, CDC16, SPRED3, IFNGR1, GRIN2D, MBTPS1, PXN, NGFR, AP3M1, EPHA4, DNM1, GCNT1, IDUA, ATG5, FZD9, CCL26, NOX1, RAB22A, VCL, LIMK1, ADCYAP1R1, TUBA3C, NLGN2, STXBP1, SMPD1, OGT, PSMB10, CHMP4B, ACAP3, ARSG, GRPR, MAN1A1, AGRN, COL5A2, SLC27A1, TMSB4X, HTR1D, PDIA6, VANGL2, AP2A2, SEMA4F, JAK2, RET, TGFB1, PLCD1, TNFRSF11A, ITGA4, MRAS, ST6GALNAC5, SEMA6C, CPT1C, ALG12, GNB5, TRIM37, COL27A1, CLCF1, TRAF1, ARAF, HRH1, RPS6KA3, GNG10, B3GALT4, HMOX1, SMURF2, ACTN2, PFKFB4, MAP2K1, CALR, CRKL, PABPC5, TUBB3, RAMP1, SSH1, WNT5A, TANK, CREB5, TRADD, EDC4, PSMD8, NUP62, TPP1, HGSNAT, U2AF2, THY1, ORAI3, SMAD6, B4GALT1, ATP6AP1, RNF185, CARD9, CPEB1, ATM, JAK3, ITGA11, PLAUR, GABRG1, B4GALNT1, WNT6, MMP9, NLRP3, AP2A1, STX4, PLCB4, ENTPD4, ST3GAL1, WASF3, CACNA1B, PROC, ACTG2, COL11A1, UBE2A, LAMP2, SYMPK, LEF1, SGSH, MAPKAPK2, GNAS, IL1RAP, MMP2, THBS3, EPN1, GALNT12, CFL1
Column: 41598_2017_19010_MOESM14_ESM.xlsx-LN1_vs_LN2-Unnamed_91
Caption: of each CoGE related to each 8 + 2 hallmarks. See also Supplementary Tables **7A**  Supplementary table 7A

Genes (557): PRKCA, RRAGD, CACNB3, NAGA, ITGA3, PPP1R12A, TYRP1, WNT5A, GPD2, ADCY7, COL5A2, GNS, MGAT5, SLC24A1, PIK3CD, TNC, LAMP2, COL11A1, PMAIP1, PKN1, GGT5, BRAF, CREB3L1, LPAR4, NT5E, FLOT2, ACSL4, PAK4, TAF1L, DHDH, NMNAT2, MC1R, RCAN2, ATF2, LAMC1, FOXO4, VAMP3, PLCD1, B3GALT6, CBL, GGT7, H6PD, SLC8A1, ST6GALNAC4, TF, PAPSS2, PSAP, BTD, ORAI2, ITGA7, DUSP3, DGKG, IFNAR2, P2RX4, LCAT, HAAO, MAN1A1, ECH1, RHOQ, LAP3, HPD, PRKCE, GRIN2D, CHKA, PPP1R3B, ITGA4, RRAGC, GALM, RAB5B, PDE7B, FZD9, CEL, AK5, AP4B1, INPP5J, ATP6V1E1, HS3ST3A1, ST3GAL2, PAK3, TALDO1, COL27A1, PTGFR, FADS1, SLC27A2, ASPNAT, OGT, MAP3K11, NRG4, ACACB, MGAT5B, HDAC1, ABCA1, TAF15, TGFB1, CANX, IMPA1, MGAT4A, SLC16A10, GNB4, PRKAR2B, GPAT4, PLCE1, HMOX1, IL2RB, GRIN2A, DNMT3A, PDE3B, FGF2, TIMP1, LAMP1, PFKFB4, RAC1, GNAS, MAPK8IP1, PEX26, GAD1, GNA12, PSMB10, RIMKLA, CYP7B1, ENPP2, COL13A1, LEPR, MMP9, PNPLA2, GUCY2C, IL1R1, OGDHL, CHST12, PLCB1, SNAP29, AMDHD1, HTR2C, ATP2B4, PPP1R3F, ALDH1A3, IFNGR1, CACNA2D1, WNT16, PI4KA, CREB3L2, STX3, B4GALT7, PLOD3, GXYLT1, OSMR, CREB5, KL, RFK, IL6, TRAF2, PIGT, AP1S2, GNG10, RPN2, GANAB, SNAP25, STAT5A, ST6GALNAC5, CASP8, ACAA2, BTC, CYP2J2, FUCA1, EGLN2, RASA2, ADRA2C, DOLK, CTSS, ABCB4, MAN2B2, ST6GAL1, LAMA4, FGF1, COL5A3, ADA, RRAGB, PLA2G4C, SCARB2, PPP2CB, ALDH18A1, GUCY1A2, AOX1, PGAM2, PAOX, CD63, COL6A2, FTL, CAT, APIP, ITGB1, IKBKG, NOTCH4, CCNE2, AKT2, GCNT4, SNAP23, FZD2, HACD1, TNFRSF1A, ULK1, IDS, ENO2, CLTCL1, FUT1, GSTM4, PPP3CB, SDSL, LPIN3, KIT, HYAL4, PLCG1, GALNS, TAF10, RAC2, ATP6V0E2, GTF2F2, MINPP1, C1GALT1, PRKAA2, PLA2G15, DUSP8, MAPK11, WNT7B, MYLK4, CTSA, BAX, COX6B2, E2F1, NOX1, ENTPD4, SGSH, YWHAH, TBC1D1, SMPD1, CSF2, POLD1, DUOXA2, DCK, TRAF6, FYN, MED14, ARSB, SHC3, STX11, RASA3, MYL9, CSGALNACT1, PTGES, STX4, SARDH, PIK3CA, JAK3, RPS6KA3, GNG4, TCF7, COL5A1, PIP4K2C, FLNC, CERS5, PLPP1, DDO, GNMT, GSTM3, CMAS, RPS27L, GALE, GNB5, RPN1, RYR1, ELK1, APAF1, SLC27A1, PPP1R3C, STIM1, WNT3, PPM1B, GAMT, ERCC2, PKN3, PHPT1, HYI, CACNA1C, PTK2, GTSE1, THBS3, PLOD2, MBOAT7, CUBN, ETNK1, B3GALT1, NPC1, MEF2A, RRAS, ENTPD8, HRH1, CSF1, HSPA5, VASP, NAGK, ARSA, MGST2, TAOK1, DPP4, GABBR2, CYB5R3, ADCYAP1R1, P2RX6, MRAS, CDC42, KYNU, CTSO, ASS1, CRKL, BET1L, TCIRG1, FZD4, MGAT1, VAV2, COL6A1, B4GALNT1, COL4A6, LAMA3, EXT2, KCNMB4, COX7B2, IL7, PKN2, GNPTAB, ABCB1, ADPGK, MED12, DHDDS, P4HA1, HGSNAT, AP3M1, FAR1, ACE2, PDE2A, EREG, ARSG, MAPK14, PXMP4, PLCB3, ACHE, TUSC3, FGF5, LAMB3, GCNT1, ST3GAL6, POMP, NLK, SCP2, CDS2, ALG12, POLD4, PRKACB, EHHADH, GCNT2, FAH, MAPKAPK2, RICTOR, PIP4K2B, PSMD13, COL6A3, PDIA4, HMGCL, SOD2, CLTA, NPL, PECR, GXYLT2, PDE4A, GGT1, JAK2, LYN, MAP2K1, BIRC2, STRADB, CLN5, ITGA1, HPRT1, STT3B, GRPR, INPPL1, NSD2, COL9A3, PTAFR, PAK2, FTH1, PDGFD, PPARA, PLCB4, RAB5A, ACER3, LPAR1, GPX8, GK, ATM, UGP2, OCRL, ATP6V0D2, PCYT1B, CD68, RASGRF1, PLOD1, GLA, CACNA2D4, ABCA2, DEGS1, GGH, GLCE, CPA3, FGFR2, CDK6, NDUFA1, TBXA2R, ABCD1, ABAT, BIRC7, PPP2R5B, PTGS2, SHISA5, KCNN3, CHST14, CPT1C, TPCN2, THBS2, CYB5R2, KMT5B, TK1, PLA2G7, SMOX, RELB, COL18A1, CREB1, CCNE1, APOA4, UGCG, BID, RHOA, COX6B1, PIP4K2A, TGFB2, NF1, EBP, ORAI3, CA2, PRKAR1A, TH, TNF, GNAI2, TAF1, DHRS3, ALDH9A1, NFATC2, PRKCD, B3GALT4, CPT1B, IFNGR2, GNG11, KCNE3, COL15A1, PSMB9, WNT6, UPRT, UAP1, CA8, NGF, ATP6V0C, STAT1, ATP6AP1, TYMS, IDUA, TCF7L1, SESN3, CHRM3, LAPTM4A, B3GNT7, EOGT, MGAT4B, CH25H, AKT1S1, COL9A2, ST3GAL1, ATP6V0A4, PLD3, TAF6, HEXA, ADCY6, TRAF1, SLC17A5, CMPK1, ST6GALNAC6, ITGA2B, ARAF, CACNA2D3, TRPC1, DGAT2, MAPK8IP2, PHYH, B4GALT1, STX1B, ACADS, ITGA11, BLVRB, CACNA1B, TAOK2, PPP2R1A, LDHC, GALNT2, DGKI, NGFR, LIPE, MTM1, GUSB, MGLL, DUSP2, TPP1, GALNT12, RAP1B, SPHK2, GATM, MAPK8IP3, RALB, ALG10, NUDT7, MMP2, COL17A1, COMP, PSMD8, LEF1, MRNIP, GYS2, ETNK2, CTSW, HSP90B1, LAMC2, ACO1, C1GALT1C1, NFKB2, CKM, RENBP, POLR2L, MAP4K2, MAPK3, CACNB4, KCNMA1, ILK, WNT5B, POFUT2, AKT3, RPE, HS3ST3B1, AMPD3, PRKAA1, AGPAT4
Column: 41598_2017_19010_MOESM14_ESM.xlsx-LN1_vs_LN2-Unnamed_93
Caption: of each CoGE related to each 8 + 2 hallmarks. See also Supplementary Tables **7A**  Supplementary table 7A

Genes (404): GRK3, ICAM1, DAB2, CASP8, PLCB1, TUBA1A, ARPC5, IRAK2, TNC, SPRED3, SPHK2, AKT2, PRKCA, ATP6V0A4, ATP6V0D2, PRKACB, MYLK4, NGFR, PREX1, TNFRSF8, GNG4, TCF7, RELB, PVR, ACVR1, NRCAM, GUCY1A2, PLCB3, GNAI2, MYD88, PLCG1, ADCY6, BAX, TGFB2, MGRN1, PML, SMURF1, WNT5A, IQSEC2, CD47, LIFR, HSP90B1, FERMT3, LYN, MOB1A, DNM1, CRKL, NLRP1, PDCD6IP, PTGS2, CD44, TBKBP1, TXK, CDC42, TRAF1, PLCB4, TRIM37, STAT6, PRKAR2B, MOB1B, CAPN2, DET1, AGRN, VAV2, CREB5, IL2RB, NECTIN3, GRK5, CCL26, RAB31, UBE2A, RAB11FIP5, CYLD, SMURF2, TRAF2, GNB4, ITGA4, PRKAA1, LAMA4, CAV2, ITGA2B, BMPR2, HLA-G, TEC, EDA2R, THY1, NOD1, NOX1, PPP2R1A, PTK2, GNG10, VCL, CD1D, PRKCD, LAMB3, TNFRSF12A, IRAK4, EHD3, HSPA5, CD274, CHMP2A, EHD2, EDA, MMP2, TOLLIP, CXCL1, ULK1, CLCF1, ACAP2, UBE2Z, NOTCH4, CPT1B, OCRL, RAB5A, INHBA, IL13RA1, BRAF, CAV1, ARAF, CNTNAP1, UBE2S, F8, PTPRM, NLRP3, UBA7, CPT1C, AGAP2, IKBKG, COL4A6, PLCE1, MAPK14, TNFAIP3, SPN, TNFRSF1A, VPS36, DGKI, TBXA2R, AP2S1, TH, ITGA1, OSMR, AP2A1, COMP, CDH15, COL5A3, IL7, CLTA, POP4, HLA-DQB1, TRADD, WNT6, SEC62, ACTN2, CDC16, CXCL8, ITGB2, CXCL2, MED12, NFKBIE, SERPING1, LY96, CANX, JAM2, TRAF6, CARD9, ITGA11, INPPL1, CREB1, BIRC6, STAT2, NGF, LAMP1, CTSS, CDS2, KIT, NTNG2, GNG11, FZD9, PLAUR, ADCY7, CALR, CREB3L2, WNT16, LAMP2, ULBP2, FZD4, IFNGR2, TEAD1, CBL, LIMK1, UBA1, SQSTM1, RAB22A, FYN, NLGN2, DGKG, SMAD6, GNB5, MSN, ITGA7, PROC, TREX1, RPS27L, CFL1, FGFR2, DLG1, CFLAR, PYCARD, SIPA1, CSF1, IMPA1, INHBC, ACACB, LCK, NFKBIB, ITCH, NRXN2, PPP3CB, FOLR1, ACAP3, TNFRSF11A, HDAC1, DHX58, C1S, CHMP4B, CSF2, RAB5B, JAK2, AMOT, PLPP1, SAE1, IL11, F3, RHOA, IRF3, IL1RAP, MASP1, COL11A1, GSN, WNT5B, PIP4K2C, UBE2W, CYBA, ATP6V0E2, HLA-A, CCL5, GLI2, PPP1R12A, IFNGR1, MMP9, COL27A1, SH3KBP1, CADM3, CARD8, COL5A2, ATP6V1E1, POLR2L, MAPK3, CLDN3, IL18R1, BID, ATF2, STX12, ATM, AKT3, MTM1, PI4KA, PPARA, IL15, VCAN, ARPC1B, ITGA3, EPN1, NCAM1, C3AR1, TUBA3C, MAP2K1, CREB3L1, PAK4, PLA2G4C, TCF7L1, LAMC1, LAMC2, B2M, YWHAH, FGF1, C1R, PLA2R1, WASF2, INPP5J, KLHL9, SELL, RAC2, MSR1, STIM1, UBE2D4, PAK2, TEAD2, THBS2, RCAN2, ARHGEF1, PRKAR1A, APAF1, SNAP23, PDIA3, BIRC2, CLDN23, RAC1, PIK3CA, LAMA3, SFTPD, CCR10, VPS37C, PAK3, HERC4, STAT5A, LEF1, PRKCE, C5, CD8A, PDCD1LG2, MRC2, WNT3, LEPR, PLAT, WASF3, IL1R1, CD81, COL6A2, NFATC2, JAK3, GNAS, TNF, FZD2, TSG101, GLG1, TUBB2B, THBS3, LATS2, ASAP2, PIP4K2A, COL5A1, CD59, ITGB1, SLC16A10, DNAJC6, MARCKSL1, DLG2, ACSL4, MPZ, AP2A2, BMP8B, STAT1, BIRC7, UBA2, PRKCQ, RAP1B, ATP6V0C, PRKAA2, NECTIN2, ATG4A, HLA-C, SHC3, RET, TANK, ARPC3, ATP6AP1, TNFRSF11B, COL6A1, IQSEC1, PLCD1, LHB, MAPK11, RPP25, COL6A3, NOD2, IFNAR2, XPO1, PPP2CB, VAMP3, TGFB1, NFKB2, CORO1A, PIP4K2B, MED14, TNFRSF14, RHOBTB1, WTIP, OTUD5, TCIRG1, TUBB3, SDC3, DYNC1I1, MYL9, VASP, PIK3CD, CLTCL1, PXN, ATG7, WNT7B, IL6, UBE2Q2, ATG5, CHMP3
Column: 41598_2017_19010_MOESM14_ESM.xlsx-LN1_vs_LN2-Unnamed_95
Caption: of each CoGE related to each 8 + 2 hallmarks. See also Supplementary Tables **7A**  Supplementary table 7A

Genes (180): PAK4, ELK1, FGF1, CAV1, ZEB2, CD44, PLAT, WNT7B, ITGA2B, MAPK3, ITGA3, DCN, STAT5A, ILK, PAK3, TRAF6, BMI1, ETV7, TRAF2, CASP8, ZEB1, STAT1, RALB, HDAC1, FGF5, PLAUR, H2BC21, WNT5B, CREB3L1, HCLS1, PIK3CD, GSN, TFG, MAF, EPAS1, HHEX, TRAF1, RECK, HMOX1, NGFR, TRADD, FLI1, HDAC10, PPP1R12A, PTGS2, LEF1, CRKL, SP100, RET, PIM2, TNC, PAK2, RRAS, TWIST1, ARHGEF1, BIRC7, VAV2, ATP6V0D2, TGFB2, NFKB2, WNT5A, IL2RB, CCNE1, LUM, NSD2, NR4A3, IKBKG, PPP1R12C, IRF3, YWHAH, PDGFD, CAV2, TCF7, BRAF, HOXD10, WNT16, HHIP, PIK3CA, AKT3, ZFPM2, FLNC, NFKBIZ, CDK6, GPC1, TGFB1, CXCL8, SHC3, MMP2, PRKCA, MGST2, HLA-C, GSTM4, CBL, EML4, BAX, BMPR2, ARNT2, ALDH1A3, RAP1B, LYN, LAMC2, HDAC6, IL6, HLA-A, HSP90B1, PTK2, ATM, CREB5, ERG, PBX1, MAPKAPK2, LYL1, FZD4, EGLN2, PLCE1, BAIAP3, TCF7L1, H2BC12, PTCH1, CSF2, LAMA3, E2F1, DLG1, PRKCE, PMAIP1, WNT3, FGF2, MAPK11, GSTM3, CDC42, TFE3, NOTCH4, LAMC1, MAP2K1, HMGA2, EIF2AK2, FGFR2, STK36, PLCG1, MRAS, MSN, ACTN2, WNT6, MAPK14, ARAF, ITGB1, MMP9, CREB1, RHOA, GLI2, BID, TAF15, COL4A6, JAK3, BRCA2, CD63, LAMA4, CCNE2, RAC2, FZD2, ABCB1, KIT, HLA-G, RASA2, VIM, PRKACB, PXN, FZD9, BIRC2, TWIST2, PML, AKT2, RAC1, HDAC8, LAMB3, DNMT3A, LMO2, TNF, CREB3L2, ATF2
Column: 41598_2017_19010_MOESM14_ESM.xlsx-LN1_vs_LN2-Unnamed_97
Caption: of each CoGE related to each 8 + 2 hallmarks. See also Supplementary Tables **7A**  Supplementary table 7A

Genes (353): ATP6V0C, PKIA, PDE3B, PLCB3, GAD1, JAK3, CALR, GRIN2D, TNFRSF14, HDAC10, POLD1, NCAM1, ADCY7, CFLAR, IL2RB, TP53INP1, CAV2, FANCF, UBA1, SERPINB6, LAMC2, CLDN23, MAP2K1, CLDN3, PKN2, LAMP2, PDE4A, EIF2AK3, PPP2R1A, WNT6, SERPINB2, LAMA3, FZD9, MMP9, PTK2, FYN, LAMC1, PRKACB, ATF2, TNFAIP3, CXCL8, APAF1, HDAC6, LCK, H2BC21, CACNA2D3, PDE2A, ACTC1, BRAF, TGFB1, HSPA5, PFN4, LRRK2, IRAK2, PRKCA, PSMD8, CAV1, C1S, E2F1, PPP3CB, RRAS, ARPC1B, ENTPD8, NOD2, ITGA3, XPO1, ITGB2, HSF1, MSX2, NFKBIB, AP2A1, GNG10, CDK6, C3AR1, TRIM21, BID, ATP6V1E1, TCIRG1, RAB5A, ITGA1, IL11, TRADD, APOL1, CAPN2, CBL, PLA2R1, CDC16, SRSF9, TTN, TGFB2, LAMA4, BAX, GRIN2A, AP2A2, CCNE2, CCNE1, PTAFR, CREB1, ITGB1, APH1B, WNT16, NFKBIE, APP, MARCKSL1, EMD, MAPK14, RORA, THBS2, PKN3, WASF2, ATP6V0D2, EIF2AK2, COX7B2, MAF, CSF1, WNT7B, ARPC3, PRKCQ, TNFRSF1A, CACNB3, COX6B2, SP100, MYD88, GNAI2, ITCH, CXCL2, FZD2, TNFRSF11A, TRAF6, MAPK3, RYR1, AKT2, VCL, KDELR3, GNAS, NDUFA1, MRC2, CD81, FPR1, NKX6-1, WNT3, TUBA3C, IL18R1, NLRP3, GRIN3B, TRAF2, IFNGR1, ACTN2, COL5A3, PPP2CB, NCSTN, VIM, SPHK2, GABBR2, CLTCL1, SERPINB1, COL5A2, NECTIN2, LEF1, PDIA4, ARHGEF26, TCF7, BCL2L13, RPS6KA3, GNB5, GABRA2, CASP8, PKN1, CYBA, ADAM17, LAMP1, ATP6V0A4, IKBKG, HIP1, LY96, CACNA2D1, AP2S1, CRKL, CXCL1, POLR2L, RAB9B, PAX6, PSMD13, HLA-C, COL5A1, NFKB2, RPA3, HHEX, BRCA2, RAC1, SHC3, FANCB, GNG11, HDAC8, RAG1, STAT2, CD1D, WNT5A, ARAF, CACNB4, ADA, PLA2G4C, ILK, PDE7B, MAPK11, PRKAA1, GABRA3, PXN, CREB5, ATP6V0E2, IRAK4, RNASEL, TAF10, SGCG, NR5A2, PPARA, GNAZ, MACROH2A2, CD8A, AKT3, CORO1A, PYCARD, EIF4G3, CACNA2D4, BIRC2, GABRG1, ATG5, IRF3, CREB3L2, SLX4, RAP1B, CREB3L1, TNF, MRAS, LRP1, DLG1, WNT5B, ICAM1, KDELR1, CACNA1C, STAT1, CDC42, SNCA, PTGS2, HDAC1, CPE, IL15, HLA-A, SLC8A1, CACNA1B, PRKCE, ICA1, SOD2, TUBB3, RAB1A, UBA7, COL27A1, LYN, DNAI1, GRK3, PIK3CA, PSEN2, CTSS, TAF6, HCLS1, CAT, CARD9, COX6B1, NEFM, ERCC1, PLCB4, DNAH1, ITGA7, PRKAA2, MAP3K11, PML, LEPR, NOD1, PIK3CD, FZD4, PLCG1, RAC2, TH, C1R, TUBB2B, COMP, ITGA4, CREM, RAB5B, SERPING1, TCF7L1, POLD4, NFATC2, MASP1, ATM, IFNAR2, IL1R1, CFL1, ITGA2B, FPR2, ELK1, TRAF1, CSF2, PLCB1, GPSM1, DYNC1I1, DOCK1, REST, SERPINB9, C5, CLTA, IL6, SPN, GNA12, H2BC12, TUBA1A, JAM2, GRK5, CD44, PRKCD, MX1, SGCB, JAK2, CANX, DNM1, ADCY6, HLA-DQB1, RELB, ALS2, YWHAH, IFNGR2, MSN, GNG4, FAAP24, HLA-G, MYBL1, GUCY1A2, STAT6, ARPC5, GNB4, FLNC, ATP6AP1, COL4A6, H2AZ2, LAMB3, ITGA11, COL11A1, THBS3, STAT5A, CCL5, DNAH2, BIRC7, RHOA
Column: 41598_2017_19010_MOESM14_ESM.xlsx-LN1_vs_LN2-Unnamed_99
Caption: of each CoGE related to each 8 + 2 hallmarks. See also Supplementary Tables **7A**  Supplementary table 7A

Genes (125): MED1, PFKFB2, SLC9A1, INPP5D, TBC1D4, PIK3C2B, BRAP, HTR7, UBC, CYBB, ARAP3, DAG1, PHKB, ITGB8, HSD17B7, PPP1CC, NCOR1, MCM4, SLC2A1, DNM2, CLOCK, CDC25A, TAF2, STAG1, GTF2F1, PI4KB, PTEN, PPP1CA, GAPDH, PRICKLE2, PIP5K1A, MEF2C, MDM2, E2F3, ATP6V0A2, HK1, CDC14A, SETD7, SOCS6, NRG2, HK2, ESPL1, EGFR, GNAI3, TAF5L, MTOR, BAG4, PRICKLE1, PER2, CDH1, PTPN11, INPP5B, LPAR5, INPP5K, MAP2K3, ORC1, ELAVL1, BMAL1, DNM3, TRAF1, BMPR1A, GSK3B, PCNA, EFNA5, CACYBP, LRP6, MCM7, MCM3, MALT1, HSD17B12, RCHY1, ANAPC2, ORC5, VDAC2, MAPK1, PARP1, CYP1B1, RPTOR, IPPK, TIRAP, STIM2, DUSP5, PPP2R1B, STAT3, MAP3K1, ME1, NCK2, MCM2, NFKB1, CHEK1, SLC18A2, ERC1, ANAPC1, WWC1, DIO1, ATP6V1A, USP7, PPP1CB, ZFYVE16, CTNND1, DNM1L, SIRT1, DUSP4, HSP90AB1, NFATC3, PATJ, PLK4, INPP5A, PPP3CA, TP53I3, SIAH1, GLI3, ATP6V0D1, RAB8A, SPRED2, PHLPP1, IRF1, CAB39, CREBBP, GTF2I, ACOX1, SP1, TAF3, LDLR, SLK
Column: 41598_2017_19010_MOESM14_ESM.xlsx-LN1_vs_LN2-Unnamed_101
Caption: of each CoGE related to each 8 + 2 hallmarks. See also Supplementary Tables **7A**  Supplementary table 7A

Genes (97): BMPR1A, SOCS6, PPP1CA, MDM2, GNAI3, NCOR1, CACYBP, LPAR5, IPPK, ANAPC1, PCNA, PATJ, MCM3, ORC1, ME1, HK2, NCK2, NFKB1, ORC5, CYBB, MCM4, INPP5K, SLC9A1, SP1, IRF1, SIRT1, CDC14A, DUSP4, PI4KB, MTOR, HTR7, ACOX1, MCM7, PRICKLE1, GSK3B, E2F3, USP7, ESPL1, STAG1, DIO1, PYGB, NRG2, SLC2A1, UBC, MAP2K3, RPTOR, PPP3CA, INPP5D, PARP1, MCM2, ANAPC2, PTPN11, GAPDH, PRICKLE2, MEF2C, LRP6, EFNA5, DNM1L, SIAH1, DUSP5, HK1, PLK4, PIP5K1A, PPP1CC, CDC25A, PTEN, CAB39, SETD7, TBC1D4, CREBBP, CTNND1, ARAP3, PHKB, CDH1, INPP5A, BRAP, ERC1, MED1, NFATC3, PPP1CB, MALT1, BAG4, MAP3K1, PRKAR2A, PIK3C2B, EGFR, CHEK1, PPP2R1B, HSP90AB1, PTPN1, INPP5B, TRAF1, WWC1, STAT3, PFKFB2, MAPK1, TIRAP
Column: 41598_2017_19010_MOESM14_ESM.xlsx-LN1_vs_LN2-Unnamed_103
Caption: of each CoGE related to each 8 + 2 hallmarks. See also Supplementary Tables **7A**  Supplementary table 7A

Genes (157): SMG7, GAPDH, MTOR, ABCB10, IRF1, ESPL1, XRCC5, EFTUD2, CDC25A, MALT1, PIP5K1A, WWC1, PLRG1, PFKFB2, SIAH1, MCM4, POLE3, PATJ, CLP1, HSP90AB1, INPP5B, BMPR1A, ANAPC2, MCM2, CDH1, PRPF6, MDM2, PRDM4, NBN, ORC5, UNG, CASC3, UBE2J1, TRA2A, HNRNPK, PI4KB, CUL3, DDX42, GSPT1, GNAI3, IPPK, E2F3, UBE3C, HK2, NFATC3, SOCS6, DHX15, PARP1, UPF2, ABCC4, NCOR1, PABPC4, DIO1, MED1, NUDT21, PLK4, GSK3B, RFC5, PPP1CA, TCERG1, DHX8, PPP1CB, RHOBTB2, POLR3B, CYP1B1, SLC9A1, RFC2, STAG1, PCNA, FBXW7, WBP11, HNRNPM, DPYD, HNRNPA1L2, CYBB, POLE, PPP3CA, CDC14A, HMGB1, CDC5L, SETD7, MCM7, TRAF1, ALYREF, POLR3C, FEN1, MAP2K3, NCK2, UBE3A, CHEK1, UBE4A, DDX5, DNM1L, DDX23, ERC1, MAP3K1, NFKB1, ALCAM, MAPK1, HK1, TP53I3, IDH1, SRRM1, SF3A3, TIRAP, ITGB8, DDB1, SF3B2, SRSF3, UBOX5, SART1, PTPN11, GPX3, INPP5K, UPF3A, SNRNP200, PIK3C2B, CREBBP, TBC1D4, POLR3H, CPSF7, ORC1, UBE4B, DDX46, DHX38, INPP5A, SIRT1, CPSF6, PGD, PPP1CC, USP7, WWP2, SMNDC1, EGFR, RFC1, GSR, BAG4, SF3B3, PRKAR2A, ANAPC1, POLA1, STAT3, UBE2O, SLC2A1, RCHY1, PTEN, TPMT, PPP2R1B, GLS, SF3A1, MCM3, THOC1, INPP5D, ARHGDIA, WDR33, CSTF1, TRA2B
Column: 41598_2017_19010_MOESM14_ESM.xlsx-LN1_vs_LN2-Unnamed_105
Caption: of each CoGE related to each 8 + 2 hallmarks. See also Supplementary Tables **7A**  Supplementary table 7A

Genes (82): MCM4, PGD, HTR7, STAT3, NT5C3A, RFC1, POLR2A, MTOR, UBC, NRG2, POLE, SIRT1, ANAPC1, PATJ, GNAI3, ANAPC2, ARAP3, LPAR5, POLA1, XRCC5, PLK4, PPP3CA, GPI, POLR3B, POLR1A, ORC1, NCK2, CDC14A, BMPR1A, CREBBP, PTEN, MCM7, PAICS, MAP2K3, MCM3, USP7, ACOX1, POLR3H, POLR3C, ORC5, ESPL1, POLR1F, MAPK1, FEN1, PPP1CB, WWC1, DDB1, EFNA5, GMPPB, RFC5, PTPN11, CMPK2, POLR2B, PPP2R1B, POLE3, SLK, ME1, MDM2, GSK3B, PKM, SETD7, E2F3, STAG1, CAB39, DPYD, POLR2C, RFC2, CHEK1, CDC25A, PPP1CA, NFKB1, HK2, UAP1L1, PCNA, HK1, MCM2, BRAP, CTNND1, RPTOR, CDH1, EGFR, PPP1CC
Column: 41598_2017_19010_MOESM14_ESM.xlsx-LN1_vs_LN2-Unnamed_107
Caption: of each CoGE related to each 8 + 2 hallmarks. See also Supplementary Tables **7A**  Supplementary table 7A

Genes (57): EFNA5, DNM1L, ARHGDIA, CDH1, GAPDH, ATP6V0A2, SLC2A1, HK1, SLC18A2, SLC31A1, PPP1CB, AQP3, HK2, LRP6, CREBBP, BAG4, DNM3, CYBB, PRICKLE2, CACYBP, INPP5D, TRAF1, PPP2R1B, ATP6V0D1, MTOR, EGFR, GNAI3, DNM2, HTR7, PRICKLE1, SPRED2, PFKFB2, SIAH1, PTPN11, MAPK1, IRF1, DYNC1LI1, SOCS6, DTX4, GLI3, TRPV6, NFATC3, DAG1, PPP3CA, ALCAM, ITGB8, PPP1CC, NFKB1, ATP6V1A, SLC9A1, STAT3, BRAP, SLC30A1, PPP1CA, MAP2K3, GSK3B, MEF2C
Column: 41598_2017_19010_MOESM14_ESM.xlsx-LN1_vs_LN2-Unnamed_109
Caption: of each CoGE related to each 8 + 2 hallmarks. See also Supplementary Tables **7A**  Supplementary table 7A

Genes (235): EZR, NUP214, SRP72, UPF2, FER, MAPK1, DIAPH1, HK1, SMPD4, STIM2, UBE3A, DDX42, NCOR1, PRPF6, EXOSC6, HK2, AQP3, AGPS, POLR3B, NUP50, CACYBP, ENAH, POLR2C, ZFYVE16, SF3A1, DDB1, DARS1, AP3D1, SOCS6, HNRNPA1L2, EIF3B, MED1, ANAPC1, UBE4B, TIRAP, TENT4B, SEC61A1, BAG4, DHX8, SF3B3, DAG1, WBP11, PLXNA2, ALG1, VDAC2, CDH1, CASC3, RPS11, MTOR, TRPV3, BMAL1, AP4E1, HSP90AB1, SP1, GAPDH, GLS, LDLR, LRP6, PTPN11, SLC4A2, GGA2, EIF3I, HTR7, GNAI3, DHX36, CNOT7, ERC1, SRSF3, PPP1CC, PSMD12, ACOX1, TRA2B, NUP54, ME1, ATP6V0D1, PPP2R1B, CD70, ALCAM, PPP1CB, CNOT9, EIF5B, CTNND1, PSMC5, TRPV6, SGMS1, POM121C, PSMB2, VPS37B, TARS1, AZI2, CHRNA5, UBC, INPP5D, SSR1, DDX46, NFKB1, EFTUD2, CREBBP, MFSD8, CNOT1, PSME3, SNRNP200, TJP2, POLR2A, WWP2, EEA1, SIAH1, THOC1, PARP1, PTEN, PABPC4, UBOX5, EIF3A, ROBO1, XRN2, NDC1, POLR3H, EPB41L2, DNM2, TBC1D4, CDC5L, UBE3C, CNOT2, TLR6, SPTAN1, CYBB, PIGW, MALT1, MDM2, PLRG1, GSK3B, RPL27A, ACAT2, PIP5K1A, OR2W3, PRDM4, CUL3, PRICKLE2, PRICKLE1, NUP153, DHX38, AP3B1, TCERG1, POLR1F, MYH10, ATP6V1A, PPP3CA, AGAP1, DLAT, PTPN1, DPYSL2, UBE2J1, PFKFB2, PHKB, UBE2O, PLAA, NR3C1, GALNT10, MRPL1, POLR3C, IL17RB, TNFRSF18, TRAF1, TUBA4A, EXOC3, ITGB8, POM121, PATJ, TRA2A, GTF2I, NUP205, EFNA5, NFATC3, AMOTL1, SEH1L, BMPR1A, EIF4G1, MRPL20, DDX20, CLOCK, EIF3CL, UBE4A, EGFR, SLC9A1, ARHGDIA, TGS1, NCK2, RHOBTB2, HNRNPM, YES1, CGN, SKIC2, DNM3, DDX6, EIF2B1, RCHY1, ANAPC2, ALYREF, DLD, FBXW7, DHX15, NUP155, MAP2K3, SART1, RPP14, CDC25A, ARAP3, SRRM1, DNM1L, PSMD6, POLR2B, SLC18A2, HNRNPK, STAT3, SLC12A2, ATP6V0A2, IRF1, MEF2C, PPP1CA, UPF3A, DNAJA2, MAP3K1, PKM, DIO1, PIGA, SF3B2, SLC2A1, SMNDC1, DYNC1LI1, RANBP2, SF3A3, DDX5, SPRED2, POLR1A, DDX23
Column: 41598_2017_19010_MOESM14_ESM.xlsx-LN1_vs_LN2-Unnamed_111
Caption: of each CoGE related to each 8 + 2 hallmarks. See also Supplementary Tables **7A**  Supplementary table 7A

Genes (180): GALNT10, HK2, PEX13, PTS, GMPPB, ABCC4, IDI1, PIP5K1A, CYP51A1, ATP6V1A, PSMC5, GSK3B, NCOR1, INPP5K, MDM2, DHFR, SETD2, PHLPP1, MAP3K1, POLR2B, GTF2F1, IDH1, IPPK, CYP1B1, IDI2, SUV39H2, GNAI3, NUDT19, AGPS, ADI1, BRAP, AP3B1, PGD, NFKB1, RPTOR, HSD17B7, PSMD6, HSD17B12, PSMB2, PPP2R1B, PDHX, AP3D1, AGL, MAP2K3, MTOR, HSP90AB1, ALPG, TBC1D4, DSE, PAICS, BPNT1, HK1, SIRT1, ME1, DHCR7, EGFR, PTEN, RPS11, PKM, ATP6V0D1, DIO1, RAB8A, PRKAR2A, GPX3, GLS, GGA2, PTDSS1, ELAVL1, ITGB8, ALG1, ATP6V0A2, UAP1L1, POLE3, PIGW, RCHY1, SLC4A2, LSS, FDFT1, PTPN11, STIM2, PIK3C2B, LPAR5, SQLE, PIGA, ALPI, DNMT1, COX11, DHCR24, MRPL1, POLR3B, MFSD8, PI4KB, NRG2, PFKFB2, LDLR, SLC2A1, INPP5D, TAF3, CS, SETD7, INPP5B, MEF2C, MTR, EFNA5, CAB39, CHST3, NT5C3A, INPP5A, AP4E1, PHKB, CHEK1, MAPK1, PTGIS, DLD, POLR1A, SIAH1, SLCO1B3, HTR7, SETD1A, PYGB, DUSP4, TRPV6, ZMPSTE24, CMPK2, DUSP5, PTPN1, NCK2, SMPD4, TAF5L, SEPHS1, POLE, VDAC2, GAPDH, POLR3H, MED1, ACAT2, GSR, STAT3, MRPL20, TAF2, POLR1F, EZR, RPL27A, PPP3CA, PPP1CC, PYCR3, CYBB, MOCS3, NQO1, DPYD, GTF2I, SLC12A2, SLC51A, TIGAR, ACOX1, POLR2A, SUOX, NDUFS1, GPI, SLC9A1, GLYCTK, POLR2C, UBC, SGMS1, MAT2A, LCLAT1, TP53I3, CREBBP, PNMT, HS2ST1, PPP1CB, SEPHS2, NFATC3, DLAT, SP1, PPP1CA, PSME3, POLA1, POLR3C, PSMD12
Column: 41598_2017_19010_MOESM14_ESM.xlsx-LN1_vs_LN2-Unnamed_113
Caption: of each CoGE related to each 8 + 2 hallmarks. See also Supplementary Tables **7A**  Supplementary table 7A

Genes (114): ATP6V0D1, UBE2J1, ANAPC2, MDM2, PATJ, INPP5A, CYBB, UBE2O, PWP2, AZI2, ERC1, CREBBP, LDLR, UBOX5, MRPL20, SPRED2, GNAI3, HEATR1, ATP6V0A2, PIP5K1A, RPL27A, EZR, PARP1, HSP90AB1, UBE3A, INPP5D, TLR6, POLR3B, MTOR, EGFR, SRP72, LILRB4, MED1, BMS1, AGAP1, WWC1, MAP2K3, NCOR1, CTNND1, WWP2, PTEN, XRN2, DKC1, TBC1D4, RPS11, UBE4A, SLC2A1, IPPK, RHOBTB2, ANAPC1, BAG4, DIO1, PTPN11, DNM1L, PPP2R1B, SLC9A1, RCHY1, MRPL1, POLR3H, PFKFB2, NOL6, CUL3, SEC61A1, FBXW7, ZFYVE16, NOP58, MPHOSPH10, NFATC3, CD70, UBE4B, SOCS6, PPP1CC, ARAP3, SBDS, CDH1, INPP5K, PSME3, GSK3B, PIK3C2B, PPP1CA, STAT3, WDR43, DNM2, AFG2A, IRF1, EEA1, DNM3, DYNC1LI1, TNFRSF18, PI4KB, DDB1, INPP5B, MALT1, TRAF1, TUBA4A, SIAH1, MAPK1, ALCAM, NFKB1, UBE3C, TIRAP, POLR3C, VPS37B, BMPR1A, PPP3CA, PRKAR2A, PPP1CB, NCK2, ATP6V1A, NAT10, MAP3K1, IL17RB, DAG1, ITGB8
Column: 41598_2017_19010_MOESM14_ESM.xlsx-LN1_vs_LN2-Unnamed_115
Caption: of each CoGE related to each 8 + 2 hallmarks. See also Supplementary Tables **7A**  Supplementary table 7A

Genes (52): CREBBP, GSK3B, MDM2, NCOA4, DNMT1, GLI3, ATP6V0D1, MEF2C, SND1, H3-5, GLS, USP7, MAPK1, GOLPH3, PPP1CA, STAT3, CHEK1, RPTOR, HSP90AB1, PPP1CB, CDH1, SSX1, CDC25A, NCOR1, EGFR, CDK14, PKM, CYP1B1, SP1, PER2, DDX5, CCDC6, PTPN11, CHD4, SLC9A1, UBE3A, PTEN, DDB1, HNRNPK, KLF3, SLC2A1, PRCC, SIRT1, EZR, NFKB1, ATF1, MTOR, TRAF1, EZH2, E2F3, APPL1, PPP1CC
Column: 41598_2017_19010_MOESM14_ESM.xlsx-LN1_vs_LN2-Unnamed_117
Caption: of each CoGE related to each 8 + 2 hallmarks. See also Supplementary Tables **7A**  Supplementary table 7A

Genes (100): PSMC5, MAP3K1, NUP214, ALYREF, SEC61A1, MAPK1, BMAL1, SLC12A2, EEA1, GTF2I, MTOR, DAG1, ANAPC2, HTT, TIRAP, CD2AP, ATP6V0A2, PPP3CA, POLR2C, POLE3, TOMM40, POLR3C, POLR3B, PPP1CB, UBE2J1, PSMD6, NDUFS1, DIAPH1, FANCD2, PTPN11, PPP1CA, PER2, UNG, TFAM, TUBA4A, IRF1, SRSF3, IDE, PKM, CHEK1, SIRT1, VDAC2, PSME3, MYBL2, PPP1CC, SEPTIN9, HNRNPK, TAF5L, ITGB8, NCK2, ATP6V0D1, PPP2R1B, TAF3, GNAI3, HK2, PCNA, NFATC3, TELO2, CDH1, USP7, GSK3B, DNM3, H3-5, CLOCK, MDM2, POLR2B, GAPDH, MLXIP, HK1, EGFR, TJP2, TRAF1, SLC18A2, POLE, NFKB1, POLR3H, E2F3, MYH10, TLR6, LDLR, SP1, KPNA1, SLC2A1, EZR, DNM2, MAP2K3, EIF4G1, POLR2A, MALT1, PSMD12, STAT3, CREBBP, SND1, PTEN, ATF1, ATP6V1A, RCHY1, ANAPC1, DYNC1LI1, DDB1
Column: 41598_2017_19010_MOESM14_ESM.xlsx-LN1_vs_LN2-Unnamed_119
Caption: of each CoGE related to each 8 + 2 hallmarks. See also Supplementary Tables **7A**  Supplementary table 7A

Genes (23): THBS4, NOS3, GP5, FGF18, ADRB1, LBP, FABP6, SKAP1, CACNA1I, HOMER2, IL21R, EPOR, EGF, FRAT1, RGS14, GABBR1, HSPA1L, CCL20, GABRR2, BCL2A1, CAMK2A, HSD17B2, IL22RA1
Column: 41598_2017_19010_MOESM14_ESM.xlsx-LN1_vs_LN2-Unnamed_121
Caption: of each CoGE related to each 8 + 2 hallmarks. See also Supplementary Tables **7A**  Supplementary table 7A

Genes (15): FGF18, CACNA1I, BCL2A1, RGS14, FABP6, FRAT1, CCL20, HOMER2, SKAP1, EGF, LBP, NOS3, HSPA1L, GABBR1, CAMK2A
Column: 41598_2017_19010_MOESM14_ESM.xlsx-LN1_vs_LN2-Unnamed_123
Caption: of each CoGE related to each 8 + 2 hallmarks. See also Supplementary Tables **7A**  Supplementary table 7A

Genes (13): HLA-DMA, HLA-DRA, CAMK2A, HOMER2, UBE2L6, HSPA1L, BCL2A1, CCL20, LBP, HLA-DRB1, NOS3, ICAM2, EGF
Column: 41598_2017_19010_MOESM14_ESM.xlsx-LN1_vs_LN2-Unnamed_125
Caption: of each CoGE related to each 8 + 2 hallmarks. See also Supplementary Tables **7A**  Supplementary table 7A

Genes (10): CAMK2A, NME4, EGF, CA3, NOS3, HOMER2, RGS14, FABP6, FGF18, SKAP1
Column: 41598_2017_19010_MOESM14_ESM.xlsx-LN1_vs_LN2-Unnamed_127
Caption: of each CoGE related to each 8 + 2 hallmarks. See also Supplementary Tables **7A**  Supplementary table 7A

Genes (18): NOS3, EGF, MME, IL22RA1, FGF18, ICAM2, CAMK2A, GABRR2, THBS4, HLA-DRA, HLA-DMA, ADRB1, CCL20, HLA-DRB1, FRAT1, IL21R, GP5, EPOR
Column: 41598_2017_19010_MOESM14_ESM.xlsx-LN1_vs_LN2-Unnamed_129
Caption: of each CoGE related to each 8 + 2 hallmarks. See also Supplementary Tables **7A**  Supplementary table 7A

Genes (42): FABP6, EIF4A2, GABBR1, HLA-DMA, LBP, CCL20, TNFRSF25, GP5, RPL3L, IL22RA1, ANK2, OR56B4, CRYAB, CAMK2A, LDHD, HLA-DRA, TNFRSF6B, HOMER2, AP3B2, HLA-DRB1, RGS3, RPL39, SHANK1, BCL2A1, FRAT1, HSPA1L, C2, THBS4, EGF, CACNA1I, RGS9, UBE2L6, ITGAX, FGF18, NOS3, ADRB1, CERS3, IL21R, CA3, EPOR, ICAM2, GABRR2
Column: 41598_2017_19010_MOESM14_ESM.xlsx-LN1_vs_LN2-Unnamed_131
Caption: of each CoGE related to each 8 + 2 hallmarks. See also Supplementary Tables **7A**  Supplementary table 7A

Paper: PMC5792437 (part 53 of 66)
